Source: Rummagene, which extracts columns of genes from supplementary tables. Genes are given as human symbols even where the study used another organism, and not in the table's order.

Genes (30): CASP3 CDC25B CDC25C CDCA8 CDK1 CDK7 CHEK1 CHEK2 GAPDH KNL1 LAT LMNB1 MCM6 MDM2 MKI67 MRE11 NCAPH2 NUMA1 PAK4 PARP1 POLQ RAD50 RAD9A RTF1 SAAL1 TNFRSF17 TP53 TP53BP1 TUBB UTP14A
Column: cancers-13-03843.nxml--Gene
Caption: spectrometry-based assays. In total, we selected 31 phosphorylation sites for quantitative immuno-MRM assay development (**Table 1**)  Peptides targeted for the multiplexed DDR-2 immuno-MRM assay panel. Modifications of “(ph)” indicate phosphorylation. Site of phosphorylation refers to the amino acid position in the proteinCHEK1LATPOLQPAK4CHEK2GAPDHTP53CDK1TUBBPARP1LMNB1CDC25BCDC25CCASP3MKI67MRE11CDK7ACTMDM2TNFRSF17TP53BP1MCM6NUMA1CDCA8NCAPH2KNL1RTF1RAD50SAAL1RAD9AUTP14A

Paper: PMC8345163
